Paper: PMC8247193
Gene lists read by software from the paper's tables and supplementary files (Rummagene). Names were converted to human gene symbols, whatever the organism studied; row order is not kept.

Column: 12711_2021_649_MOESM10_ESM.xlsx-Additional_file_9_Table_S5-Table_S6_Expression_of_77_of_81_candidate_genes_based_on_the_sheep_expression_atlas
Caption: genes across all 87 tissues and cell types (Fig. 3) and (see Additional file **10**)  Additional file 10: Table S6. Expression of 77 of 81 candidate genes based on the sheep expression atlas. The gene expression levels were normalized as transcripts per million (TPM)
Genes (77): ACAP1, ADSL, ALYREF, AMN1, AP2B1, ARHGDIA, BNC1, CDC6, CELF1, CHRNB1, CSRP2, EDC4, EIF5A, ELF3, ENDOV, ERC1, FAM217B, FGF11, GHR, GPS2, GSTK1, IGFBP4, IPO9, KCTD11, KDM4B, KLHL1, LCAT, LMF1, MAFG, NCKAP5, NELFE, NLGN2, NOP58, NPTX1, P4HB, PCCB, PCYT2, PEX12, PHACTR3, PLSCR3, PPP1R27, PPP1R3D, PRPSAP1, PSKH1, PTPMT1, PUM1, RAD52, RAPSN, RARA, RIPK2, RNF213, RNPEP, SGSM3, SH3GL3, SHISA4, SIRT7, SLC12A4, SNTG2, SOX8, SPEM1, SPHK1, STAG1, SYCP2, SYT10, TAS2R40, TCF12, TDRD9, TMEM102, TMEM95, TNK1, TNRC6B, TOP2A, TOX, UBE2O, YBX2, ZBTB4, ZDHHC17

Column: 12711_2021_Article_649.nxml--Gene
Caption: PheWASs [45, 46], and this atlas included 1689 traits of 12 trait domains from **3**  Candidate genes for wool traits and live weight in Merino sheepBNC1ENDOVCDC6RARAIGFBP4GHRPPP1R3DCHRNB1ADSLSPHK1
Genes (10): ADSL, BNC1, CDC6, CHRNB1, ENDOV, GHR, IGFBP4, PPP1R3D, RARA, SPHK1

Column: 12711_2021_649_MOESM11_ESM.xlsx-Sheet1-Unnamed_7
Caption: domains from 322 different GWAS studies (total sample size > 5000) (see Additional file **11**)  Additional file 11: Table S7. Results of the phenome-wide association study (PheWAS) for 78 of 81 candidate genes
Genes (78): ACAP1, ADSL, ALYREF, AMN1, AP2B1, ARHGDIA, BNC1, CDC6, CELF1, CHRNB1, CSRP2, EDC4, EIF5A, ELF3, ENDOV, ERC1, FAM217B, FGF11, GHR, GPS2, GSTK1, IGFBP4, IPO9, KCTD11, KDM4B, KIAA2012, KLHL1, LCAT, LMF1, MAFG, NCKAP5, NELFE, NLGN2, NOP58, NPTX1, P4HB, PCCB, PCYT2, PEX12, PHACTR3, PPP1R27, PPP1R3D, PRPSAP1, PSKH1, PSMB10, PTPMT1, PUM1, RAD52, RAPSN, RARA, RIPK2, RNF213, RNPEP, SGSM3, SH3GL3, SHISA4, SIRT7, SLC12A4, SNTG2, SOX8, SPEM1, SPHK1, STAG1, SYCP2, SYT10, TAS2R40, TCF12, TDRD9, TMEM102, TMEM95, TNK1, TNRC6B, TOP2A, TOX, UBE2O, YBX2, ZBTB4, ZDHHC17
